Paper: PMC9637092
Gene lists read by software from the paper's tables and supplementary files (Rummagene). Names were converted to human gene symbols, whatever the organism studied; row order is not kept.

Column: 41598_2022_23749_MOESM2_ESM.xlsx-quantifiable_proteins-Gene_Name; 41598_2022_23749_MOESM2_ESM.xlsx-T1-Gene_Name; 41598_2022_23749_MOESM2_ESM.xlsx-T2-Gene_Name
Caption: approach according to the set criteria (one unique peptide, FDR ≤ 1%). Supplemental Table **S1**  Supplementary Table S1
Genes (1297): A1BG, A2M, A3GALT2, ABCC8, ABCG2, ABHD12, ABHD14B, ABI1, ABO, ABRACL, ACE, ACLY, ACO1, ACP5, ACSL1, ACSL3, ACTA1, ACTB, ACTG1, ACTN1, ACTN2, ACTN4, ACTR1A, ACTR2, ACTR3, ADAM10, ADAM9, ADAMDEC1, ADGRB3, ADGRE3, ADGRF1, ADGRG6, ADIPOQ, ADK, ADM2, ADPGK, ADSL, ADSS2, AEBP1, AFG2A, AFM, AGL, AGPAT1, AGR2, AGRN, AGT, AHCY, AHNAK, AHSG, AIF1, AK1, AK2, AKAP6, AKR1A1, AKR7A2, ALB, ALDH9A1, ALDOA, ALDOB, ALDOC, ALPL, ALYREF, AMY2B, ANGPTL4, ANKAR, ANP32B, ANXA1, ANXA11, ANXA2, ANXA3, ANXA5, ANXA7, AP1G1, AP2A2, AP2B1, AP2M1, APBB1IP, APCS, APLN, APLP2, APMAP, APOA1, APOA2, APOA4, APOB, APOC3, APOD, APOE, APOF, APOH, APOM, APP, AQP5, ARAP1, ARF1, ARF4, ARGLU1, ARHGAP25, ARHGAP4, ARHGAP45, ARHGDIA, ARHGDIB, ARHGEF17, ARID1A, ARID3C, ARL15, ARPC1B, ARPC2, ARPC3, ARPC4, ARPC5, ARRB2, ARRDC1, ARSA, ART3, ASAH1, ASRGL1, ASS1, ATG3, ATG7, ATIC, ATOX1, ATP13A4, ATP2A2, ATP5F1B, ATP6AP1, ATP6AP2, ATP6V0C, ATP6V1A, ATP6V1E1, ATP6V1F, ATP6V1G1, ATRN, AZGP1, AZU1, B3GALT4, B3GAT3, B4GALNT3, B4GALT1, B4GALT4, BAIAP2, BANF1, BCAM, BCL2L15, BGN, BIN2, BLVRB, BMP1, BMP3, BOLA2B, BPI, BPIFB1, BPNT1, BRK1, BSG, BSPRY, BTD, BTK, BTN1A1, C1GALT1C1, C1QA, C1QB, C1QC, C1QTNF5, C1R, C1RL, C1S, C2, C3, C4A, C4BPA, C5, C6, C7, C8A, C8B, C8G, C9, CA3, CAB39, CAD, CALR, CALU, CANT1, CANX, CAP1, CAPG, CAPN1, CAPN2, CAPN6, CAPNS1, CAPZA1, CAPZB, CARHSP1, CASQ1, CAST, CATSPERB, CCDC138, CCDC80, CCL26, CCL28, CCN1, CCN2, CCT2, CCT3, CCT4, CCT5, CCT6A, CCT7, CD109, CD14, CD177, CD2AP, CD36, CD44, CD46, CD47, CD58, CD59, CD5L, CD63, CD81, CD82, CD9, CDC37, CDC42, CDH1, CDH3, CDK12, CDON, CEACAM8, CELSR3, CETN1, CFB, CFD, CFH, CFI, CFL1, CHI3L1, CHI3L2, CHIA, CHID1, CHMP1A, CHMP1B, CHMP2A, CHMP4A, CHMP4B, CHMP5, CHPF, CHPF2, CHPT1, CHRDL2, CHST15, CIB1, CKB, CKM, CLDN8, CLEC3B, CLIC1, CLIC4, CLINT1, CLN5, CLSTN1, CLTA, CLTC, CLU, CMPK1, CNDP2, CNN2, CNP, CNTFR, COIL, COL12A1, COL14A1, COL18A1, COL3A1, COL5A1, COL6A1, COL6A3, COLEC12, COLGALT1, COPA, COPB1, COPZ1, CORO1A, CORO7, COTL1, CP, CPB2, CPD, CPNE3, CPQ, CREB3L1, CREG1, CRISP3, CRISPLD1, CRISPLD2, CRP, CRTAC1, CRTAP, CRYAB, CS, CSN1S1, CSN2, CSN3, CST3, CST6, CSTB, CTDSP1, CTSA, CTSB, CTSD, CTSF, CTSH, CTSK, CTSL, CTSS, CTSZ, CUTA, CWC22, CXCL12, CXCL3, CYB5R3, CYBB, CYBRD1, CYFIP2, CYP39A1, CYRIB, DAG1, DAP, DARS1, DBI, DBNL, DCN, DCTN2, DDB1, DDR1, DDX17, DDX39A, DDX39B, DDX6, DEFB4A, DES, DHRS1, DHRS11, DHX37, DIAPH1, DIMT1, DKK3, DNAH5, DNAJA2, DNAJB11, DNAJB9, DNAJC11, DNAJC3, DNASE1L1, DNASE2, DOCK10, DOCK2, DPM3, DPP3, DPP7, DPYD, DPYS, DPYSL2, DPYSL5, DSTN, DYNC1H1, ECHDC1, ECM1, EDEM2, EEF1A1, EEF1B2, EEF1D, EEF1G, EEF2, EFCAB14, EFEMP1, EFHD2, EFNA1, EFTUD2, EHD1, EHD2, EIF1B, EIF2S1, EIF3B, EIF3E, EIF4A1, EIF4A2, EIF4A3, EIF4H, EIF5A, ELANE, ELOF1, ELSPBP1, ENG, ENO1, ENO3, ENPP2, ENPP3, EPCAM, EPRS1, ERAP1, ERAP2, ERH, ERLEC1, ERP44, ESM1, EXOC4, EXT1, EXT2, EZR, F11R, F13A1, F13B, F2, F5, F9, FABP3, FABP4, FABP5, FAH, FAM107B, FAM20A, FAM20C, FAM3C, FAM81B, FASN, FAT2, FAU, FBLN1, FCAMR, FCER1G, FCGBP, FCGR2A, FCGR2B, FCN1, FERMT3, FES, FETUB, FGA, FGB, FGFBP1, FGG, FGL2, FGR, FHL1, FIS1, FKBP15, FKBP1A, FKBP2, FKBP4, FLII, FLNA, FLNB, FMNL1, FOCAD, FOLH1, FOLR1, FOLR2, FRMD8, FST, FSTL1, FUBP3, FUCA1, FURIN, FXYD6, FYN, G6PD, GAA, GALK1, GALM, GALNT1, GALNT2, GALNT5, GANAB, GAPDH, GAPDHS, GASK1A, GBA1, GBE1, GC, GDA, GDI1, GDI2, GGH, GGT1, GGT5, GGT6, GK, GLA, GLB1, GLG1, GLIPR2, GLOD4, GM2A, GMFG, GMIP, GMPPB, GMPR2, GNA13, GNA14, GNAI2, GNAQ, GNAS, GNB1, GNB2, GNG12, GNPTG, GNS, GOLM1, GP2, GPC1, GPC4, GPD1, GPD1L, GPI, GPLD1, GPM6B, GPRC5B, GPRC5C, GPX1, GPX3, GRB2, GRN, GRP, GSN, GSR, GSTM2, GSTM3, GSTP1, GUSB, GYG1, GYS1, H1-1, H1-10, H1-2, H1-3, H1-4, H2AC20, H2AC21, H2AX, H2AZ2, H2BC15, H3-3A, H3C13, H6PD, HARS1, HBB, HCLS1, HDGF, HDHD2, HEBP1, HEXA, HEXB, HGFAC, HHIPL2, HINT1, HINT2, HIP1R, HK3, HMGA1, HMGN2, HMGN5, HNRNPA1, HNRNPA2B1, HNRNPA3, HNRNPAB, HNRNPD, HNRNPF, HNRNPK, HNRNPL, HNRNPM, HNRNPR, HNRNPU, HOOK2, HP, HPCAL1, HPN, HPRT1, HPSE, HPX, HRG, HS3ST1, HS6ST1, HSP90AA1, HSP90AB1, HSP90B1, HSPA13, HSPA1A, HSPA4, HSPA5, HSPA6, HSPA8, HSPB1, HSPD1, HSPG2, HTATSF1, HTRA1, HYI, HYOU1, ICAM3, IDH1, IDS, IFI30, IGF1, IGF2R, IGFALS, IGFBP2, IGFBP3, IGFBP4, IGFBP6, IGFBP7, IGL, IGLL1, IGSF5, IL17REL, IL18BP, IL1RAP, IL1RN, IL34, IQCC, IQGAP1, ISG15, ISG20, ISOC1, IST1, ITGAM, ITGB2, ITIH1, ITIH2, ITIH3, ITIH4, ITM2B, JCHAIN, JMJD8, KARS1, KCTD12, KIF12, KIF23, KIF5C, KLK6, KNG1, KPNB1, KRI1, KRT1, KRT10, KRT14, KRT18, KRT19, KRT2, KRT24, KRT5, KRT6A, KRT7, KRT71, KRT8, LAMA4, LAMB1, LAMC1, LAMC2, LAMP1, LAMP2, LAP3, LASP1, LBP, LBR, LCN2, LCP1, LDHA, LDHB, LGALS1, LGALS3, LGALS3BP, LGMN, LGR6, LHPP, LIPG, LIPH, LITAF, LMAN1, LMNA, LMNB1, LOXL4, LPL, LPO, LRG1, LRP2, LRRC10B, LRRFIP1, LRRFIP2, LRRK2, LRRTM2, LSM5, LSP1, LTA4H, LTBP1, LTN1, LUM, LVRN, LY6E, LY96, LYPLA1, LYPLA2, MACF1, MACROH2A1, MAN1A1, MAN1A2, MAN1B1, MAN2A1, MAN2A2, MAN2B1, MAP2K1, MAP2K5, MAPK1, MAPK14, MAPRE1, MARCKS, MARCKSL1, MASP1, MASP2, MATN2, MATN3, MATR3, MB, MBL2, MDH1, MELTF, MFAP5, MFGE8, MGAM, MGAT2, MGP, MIA, MIA3, MIEN1, MINPP1, MKI67, MLEC, MMP19, MMP2, MMP9, MOB1B, MPO, MSLN, MSN, MSRA, MSTN, MTAP, MTG1, MUC1, MUC15, MUC16, MUC20, MVP, MYBPC1, MYDGF, MYH1, MYH2, MYH6, MYH7, MYH8, MYH9, MYL1, MYL10, MYL11, MYL12B, MYL2, MYL3, MYL4, MYL6, MYO18B, MYO1C, MYO1F, MYO7B, NACA, NAGLU, NANS, NAPA, NAPG, NARS1, NAXE, NCF1, NCF2, NDRG1, NEB, NECAP2, NECTIN2, NEK9, NELL2, NHERF1, NIBAN1, NIBAN2, NID1, NME1, NME2, NME3, NPC2, NPEPPS, NPM1, NRP2, NSF, NSFL1C, NT5C2, NT5E, NUCB1, NUCB2, NUCKS1, NUCLEOLIN, NUDC, NXPE4, OAF, OGFOD3, OGN, OLA1, OLFM4, OLFML3, OLR1, ORM1, OS9, OSMR, OSTF1, OTUB1, P4HA1, P4HA2, P4HB, PABPC1, PADI4, PAEP, PAFAH1B1, PAICS, PAK2, PALB2, PALS1, PAM, PAPLN, PAPSS1, PAPSS2, PARK7, PCBP1, PCDHGA2, PCDHGB4, PCMT1, PCNA, PCOLCE, PCYOX1, PDCD6IP, PDE1B, PDGFA, PDGFC, PDIA3, PDIA4, PDIA6, PDXK, PDZD8, PEBP1, PEPD, PFKL, PFN1, PGAM1, PGD, PGK1, PGLYRP1, PGLYRP2, PGM1, PGM2, PGM3, PGRMC1, PHPT1, PI16, PIGR, PIGT, PITPNA, PITPNB, PKM, PLA2G3, PLBD2, PLD3, PLEC, PLEK, PLG, PLIN2, PLIN3, PLLP, PLOD1, PLOD3, PLSCR2, PLTP, PLXNB2, PNN, PNP, PODXL, POFUT1, POFUT2, POFUT4, POGLUT1, PON1, POSTN, PPA1, PPARD, PPBP, PPFIBP1, PPIA, PPIB, PPIC, PPID, PPM1F, PPP1CA, PPP1R12A, PPP1R7, PPP2R1A, PPT1, PRADC1, PRAM1, PRDX1, PRDX2, PRDX4, PRDX5, PRDX6, PRKAR1A, PRKAR2A, PRKCSH, PROC, PROS1, PRSS22, PRSS23, PRSS8, PRTN3, PSAP, PSAT1, PSMA1, PSMA3, PSMA4, PSMA5, PSMA6, PSMA7, PSMB1, PSMB3, PSMB4, PSMB8, PSMC2, PSMC5, PSMD13, PSMD5, PSME1, PSME2, PSTPIP1, PTBP1, PTGDS, PTGES3, PTGR1, PTHLH, PTMA, PTPA, PTPN6, PTPRC, PTPRK, PTX3, PXN, PYCARD, PYCR3, PYGL, QSOX1, RAB10, RAB11B, RAB11FIP1, RAB14, RAB18, RAB1A, RAB1B, RAB21, RAB27A, RAB2A, RAB35, RAB3D, RAB5A, RAB5C, RAB6A, RAB7A, RAB8A, RAB8B, RAC1, RAC2, RACGAP1, RALA, RALB, RALGAPB, RAN, RANBP1, RAP1A, RAP1B, RAP1GDS1, RAP2B, RAP2C, RARRES2, RARS1, RASAL1, RBM5, RBMX, RBP4, RCC2, RCSD1, RDX, REEP5, RENBP, RETN, RHOA, RHOG, RIDA, RNASE1, RNASE2, RNASE4, RNASE6, RNASET2, RNF169, RNH1, RPL10A, RPL13, RPL18, RPL19, RPL23A, RPL24, RPL28, RPL29, RPL3, RPL32, RPL34, RPL36AL, RPL6, RPL7A, RPL8, RPN1, RPN2, RPS10, RPS11, RPS12, RPS14, RPS15, RPS17, RPS23, RPS24, RPS28, RPS3, RPS3A, RPS5, RPS6, RPS7, RPS9, RRAS2, RRBP1, RTN3, RTN4, S100A1, S100A11, S100A12, S100A13, S100A2, S100A8, S100A9, S100B, SAA4, SAMHD1, SAR1A, SCD, SCGB2A2, SCIN, SCN2A, SCPEP1, SCRIB, SCRN2, SDC2, SDC4, SDCBP, SDF4, SDK1, SDS, SEC23A, SELENBP1, SELENOF, SELENOM, SELENOP, SEMA3A, SEMA3C, SEMA3F, SEMA3G, SEMA7A, SEPTIN11, SEPTIN2, SEPTIN7, SEPTIN9, SERBP1, SERPINA1, SERPINA10, SERPINA11, SERPINA5, SERPINA6, SERPINA7, SERPINB1, SERPINB4, SERPINC1, SERPIND1, SERPINF1, SERPINF2, SERPING1, SERPINH1, SFI1, SFPQ, SFT2D2, SH3BGRL, SH3BGRL3, SH3GL1, SHBG, SHE, SHTN1, SIL1, SIN3B, SIRPA, SLC16A1, SLC1A2, SLC1A3, SLC28A3, SLC29A1, SLC2A3, SLC34A2, SLC38A10, SLC39A8, SLC3A2, SLC6A14, SLC6A8, SLC7A4, SLITRK3, SNAP23, SND1, SNRPD1, SNX12, SNX25, SNX3, SNX6, SORL1, SPCS3, SPECC1L, SPINT1, SPINT3, SPO11, SPOCK1, SPP1, SPTAN1, SPTBN1, SRGN, SRP14, SRPRA, SRSF1, SRSF2, SRSF7, SSR1, ST13, ST14, ST6GAL1, STAG1, STAT1, STIP1, STK10, STK16, STK3, STMN1, STOM, STRAP, STX3, STXBP2, STXBP3, SULF2, SULT1A1, SYMPK, SYNCRIP, TAF15, TAGLN2, TALDO1, TANGO6, TARS1, TCN1, TCN2, TCP1, TECTB, TF, TGFB1, TGFB2, TGFBI, TGFBR3, TGM3, TGOLN2, THBS1, THY1, TIMP3, TINAGL1, TIPE2, TKFC, TKT, TLN1, TLR2, TM4SF18, TMBIM1, TMC2, TMC5, TMEM59, TMOD2, TMPO, TMSB10, TMSB4X, TNF, TNFAIP6, TNFAIP8, TNFRSF21, TNFRSF6B, TNNC2, TNNI2, TNNT1, TOM1, TOR1B, TOR2A, TOR4A, TPD52, TPI1, TPM1, TPM2, TPM3, TPM4, TPMT, TPP1, TPT1, TRAPPC2L, TRIM3, TRIM45, TSG101, TSN, TSNAX, TSPAN6, TTR, TTYH3, TUBA4A, TUBB, TUBB4B, TWF2, TWSG1, TXN, TXNDC12, TXNDC5, TXNL1, TXNRD1, UBA1, UBA6, UBC, UBE2D2, UBE2K, UBE2L3, UBE2N, UGGT1, UGP2, UMPS, UPP1, USP9Y, VAMP8, VASP, VAT1, VAT1L, VCL, VCP, VIM, VNN1, VNN2, VPREB1, VPS25, VPS28, VPS29, VPS35, VPS36, VPS37B, VPS4A, VPS4B, VTA1, VTN, VWA1, WARS1, WAS, WASHC4, WDR1, XDH, XXYLT1, YKT6, YWHAB, YWHAE, YWHAG, YWHAH, YWHAQ, YWHAZ, ZFP69, ZG16B, ZYX

Column: 41598_2022_23749_MOESM2_ESM.xlsx-C1-Gene_Name
Caption: approach according to the set criteria (one unique peptide, FDR ≤ 1%). Supplemental Table **S1**  Supplementary Table S1
Genes (1284): A1BG, A2M, A3GALT2, ABCC8, ABCG2, ABHD12, ABHD14B, ABI1, ABO, ABRACL, ACE, ACLY, ACO1, ACP5, ACSL1, ACSL3, ACTA1, ACTB, ACTG1, ACTN1, ACTN2, ACTN4, ACTR1A, ACTR2, ACTR3, ADAM10, ADAM9, ADAMDEC1, ADGRB3, ADGRE3, ADGRF1, ADGRG6, ADIPOQ, ADK, ADM2, ADPGK, ADSL, ADSS2, AEBP1, AFG2A, AFM, AGL, AGPAT1, AGR2, AGRN, AGT, AHCY, AHNAK, AHSG, AIF1, AK1, AK2, AKAP6, AKR1A1, AKR7A2, ALB, ALDH9A1, ALDOA, ALDOB, ALDOC, ALPL, ALYREF, AMY2B, ANGPTL4, ANKAR, ANP32B, ANXA1, ANXA11, ANXA2, ANXA3, ANXA5, ANXA7, AP1G1, AP2A2, AP2B1, AP2M1, APBB1IP, APCS, APLN, APLP2, APMAP, APOA1, APOA2, APOA4, APOB, APOC3, APOD, APOE, APOF, APOH, APOM, APP, AQP5, ARAP1, ARF1, ARF4, ARGLU1, ARHGAP25, ARHGAP45, ARHGDIA, ARHGDIB, ARHGEF17, ARID1A, ARID3C, ARL15, ARPC1B, ARPC2, ARPC3, ARPC4, ARPC5, ARRB2, ARRDC1, ARSA, ART3, ASAH1, ASRGL1, ASS1, ATG3, ATG7, ATIC, ATOX1, ATP13A4, ATP2A2, ATP5F1B, ATP6AP1, ATP6AP2, ATP6V0C, ATP6V1A, ATP6V1E1, ATP6V1F, ATP6V1G1, ATRN, AZGP1, AZU1, B3GALT4, B3GAT3, B4GALNT3, B4GALT1, B4GALT4, BAIAP2, BANF1, BCAM, BCL2L15, BGN, BIN2, BLVRB, BMP1, BMP3, BOLA2B, BPI, BPIFB1, BPNT1, BRK1, BSG, BSPRY, BTD, BTK, BTN1A1, C1GALT1C1, C1QA, C1QB, C1QC, C1QTNF5, C1R, C1RL, C1S, C2, C3, C4A, C4BPA, C5, C6, C7, C8A, C8B, C8G, C9, CA3, CAB39, CAD, CALR, CALU, CANT1, CANX, CAP1, CAPG, CAPN1, CAPN2, CAPN6, CAPNS1, CAPZA1, CAPZB, CARHSP1, CASQ1, CAST, CATSPERB, CCDC138, CCDC80, CCL26, CCL28, CCN1, CCN2, CCT2, CCT3, CCT4, CCT5, CCT6A, CCT7, CD109, CD14, CD177, CD2AP, CD36, CD44, CD46, CD47, CD58, CD59, CD5L, CD63, CD81, CD82, CD9, CDC37, CDC42, CDH1, CDH3, CDK12, CDON, CEACAM8, CELSR3, CETN1, CFB, CFD, CFH, CFI, CFL1, CHI3L1, CHI3L2, CHIA, CHID1, CHMP1A, CHMP1B, CHMP2A, CHMP4A, CHMP4B, CHMP5, CHPF, CHPF2, CHPT1, CHRDL2, CHST15, CIB1, CKB, CKM, CLDN8, CLEC3B, CLIC1, CLIC4, CLINT1, CLN5, CLSTN1, CLTA, CLTC, CLU, CMPK1, CNDP2, CNN2, CNP, CNTFR, COIL, COL12A1, COL14A1, COL18A1, COL3A1, COL5A1, COL6A1, COL6A3, COLEC12, COLGALT1, COPA, COPB1, COPZ1, CORO1A, CORO7, COTL1, CP, CPB2, CPD, CPNE3, CPQ, CREB3L1, CREG1, CRISP3, CRISPLD1, CRISPLD2, CRP, CRTAC1, CRTAP, CRYAB, CS, CSN1S1, CSN2, CSN3, CST3, CST6, CSTB, CTDSP1, CTSA, CTSB, CTSD, CTSF, CTSH, CTSK, CTSL, CTSS, CTSZ, CUTA, CWC22, CXCL12, CXCL3, CYB5R3, CYBB, CYBRD1, CYFIP2, CYRIB, DAG1, DAP, DARS1, DBI, DBNL, DCN, DCTN2, DDB1, DDR1, DDX17, DDX39A, DDX39B, DEFB4A, DES, DHRS1, DHRS11, DHX37, DIAPH1, DIMT1, DKK3, DNAH5, DNAJA2, DNAJB11, DNAJB9, DNAJC11, DNAJC3, DNASE1L1, DNASE2, DOCK10, DOCK2, DPM3, DPP3, DPP7, DPYD, DPYS, DPYSL2, DPYSL5, DSTN, DYNC1H1, ECHDC1, ECM1, EDEM2, EEF1A1, EEF1B2, EEF1D, EEF1G, EEF2, EFCAB14, EFEMP1, EFHD2, EFNA1, EFTUD2, EHD1, EHD2, EIF1B, EIF2S1, EIF3B, EIF3E, EIF4A1, EIF4A2, EIF4A3, EIF4H, EIF5A, ELANE, ELOF1, ELSPBP1, ENG, ENO1, ENO3, ENPP2, ENPP3, EPCAM, EPRS1, ERAP1, ERAP2, ERH, ERLEC1, ERP44, ESM1, EXOC4, EXT1, EXT2, EZR, F11R, F13A1, F13B, F2, F5, F9, FABP3, FABP4, FABP5, FAH, FAM107B, FAM20A, FAM20C, FAM3C, FAM81B, FASN, FAT2, FAU, FBLN1, FCAMR, FCER1G, FCGBP, FCGR2A, FCGR2B, FCN1, FERMT3, FES, FETUB, FGA, FGB, FGFBP1, FGG, FGL2, FGR, FHL1, FIS1, FKBP1A, FKBP2, FKBP4, FLII, FLNA, FMNL1, FOCAD, FOLH1, FOLR1, FOLR2, FRMD8, FST, FSTL1, FUCA1, FURIN, FXYD6, FYN, G6PD, GAA, GALK1, GALM, GALNT1, GALNT2, GALNT5, GANAB, GAPDH, GAPDHS, GASK1A, GBA1, GBE1, GC, GDA, GDI1, GDI2, GGH, GGT1, GGT5, GGT6, GK, GLA, GLB1, GLG1, GLIPR2, GLOD4, GM2A, GMFG, GMIP, GMPPB, GMPR2, GNA13, GNA14, GNAI2, GNAQ, GNAS, GNB1, GNB2, GNG12, GNPTG, GNS, GOLM1, GP2, GPC1, GPC4, GPD1, GPD1L, GPI, GPLD1, GPM6B, GPRC5B, GPRC5C, GPX1, GPX3, GRB2, GRN, GRP, GSN, GSR, GSTM2, GSTM3, GSTP1, GUSB, GYG1, GYS1, H1-1, H1-10, H1-2, H1-3, H1-4, H2AC20, H2AC21, H2AX, H2AZ2, H2BC15, H3-3A, H3C13, H6PD, HARS1, HBB, HCLS1, HDGF, HDHD2, HEBP1, HEXA, HEXB, HGFAC, HHIPL2, HINT1, HINT2, HIP1R, HK3, HMGA1, HMGN2, HMGN5, HNRNPA1, HNRNPA2B1, HNRNPA3, HNRNPAB, HNRNPD, HNRNPF, HNRNPK, HNRNPL, HNRNPM, HNRNPR, HNRNPU, HOOK2, HP, HPCAL1, HPN, HPRT1, HPSE, HPX, HRG, HS3ST1, HS6ST1, HSP90AA1, HSP90AB1, HSP90B1, HSPA13, HSPA1A, HSPA4, HSPA5, HSPA6, HSPA8, HSPB1, HSPD1, HSPG2, HTATSF1, HTRA1, HYI, HYOU1, ICAM3, IDH1, IDS, IFI30, IGF1, IGF2R, IGFALS, IGFBP2, IGFBP3, IGFBP4, IGFBP6, IGFBP7, IGL, IGLL1, IGSF5, IL17REL, IL18BP, IL1RAP, IL1RN, IL34, IQCC, IQGAP1, ISG15, ISG20, ISOC1, IST1, ITGAM, ITGB2, ITIH1, ITIH2, ITIH3, ITIH4, ITM2B, JCHAIN, JMJD8, KARS1, KCTD12, KIF12, KIF23, KIF5C, KLK6, KNG1, KPNB1, KRT1, KRT10, KRT14, KRT18, KRT19, KRT2, KRT24, KRT5, KRT6A, KRT7, KRT71, KRT8, LAMB1, LAMC1, LAMC2, LAMP1, LAP3, LASP1, LBP, LBR, LCN2, LCP1, LDHA, LDHB, LGALS1, LGALS3, LGALS3BP, LGMN, LGR6, LHPP, LIPG, LIPH, LITAF, LMAN1, LMNA, LMNB1, LOXL4, LPL, LPO, LRG1, LRP2, LRRC10B, LRRFIP1, LRRFIP2, LRRK2, LRRTM2, LSM5, LSP1, LTA4H, LTBP1, LTN1, LUM, LVRN, LY6E, LY96, LYPLA1, LYPLA2, MACF1, MACROH2A1, MAN1A1, MAN1A2, MAN1B1, MAN2A1, MAN2A2, MAN2B1, MAP2K1, MAP2K5, MAPK1, MAPK14, MAPRE1, MARCKS, MARCKSL1, MASP1, MASP2, MATN2, MATN3, MATR3, MB, MBL2, MDH1, MELTF, MFAP5, MFGE8, MGAM, MGAT2, MGP, MIA, MIA3, MIEN1, MINPP1, MKI67, MLEC, MMP19, MMP2, MMP9, MOB1B, MPO, MSLN, MSN, MSRA, MSTN, MTAP, MTG1, MUC1, MUC15, MUC16, MUC20, MVP, MYBPC1, MYDGF, MYH1, MYH2, MYH6, MYH7, MYH8, MYH9, MYL1, MYL10, MYL11, MYL12B, MYL2, MYL3, MYL4, MYL6, MYO1C, MYO1F, MYO7B, NACA, NAGLU, NANS, NAPA, NAPG, NARS1, NAXE, NCF1, NCF2, NDRG1, NEB, NECAP2, NECTIN2, NEK9, NELL2, NHERF1, NIBAN1, NIBAN2, NID1, NME1, NME2, NME3, NPC2, NPEPPS, NPM1, NRP2, NSF, NSFL1C, NT5C2, NT5E, NUCB1, NUCB2, NUCKS1, NUCLEOLIN, NUDC, NXPE4, OAF, OGFOD3, OGN, OLA1, OLFM4, OLFML3, OLR1, ORM1, OS9, OSMR, OSTF1, OTUB1, P4HA1, P4HA2, P4HB, PABPC1, PADI4, PAEP, PAFAH1B1, PAICS, PAK2, PALB2, PALS1, PAM, PAPLN, PAPSS1, PAPSS2, PARK7, PCBP1, PCDHGA2, PCDHGB4, PCMT1, PCNA, PCOLCE, PCYOX1, PDCD6IP, PDE1B, PDGFA, PDGFC, PDIA3, PDIA4, PDIA6, PDXK, PDZD8, PEBP1, PEPD, PFKL, PFN1, PGAM1, PGD, PGK1, PGLYRP1, PGLYRP2, PGM1, PGM2, PGM3, PGRMC1, PHPT1, PI16, PIGR, PIGT, PITPNA, PITPNB, PKM, PLA2G3, PLBD2, PLD3, PLEC, PLEK, PLG, PLIN2, PLIN3, PLLP, PLOD1, PLOD3, PLSCR2, PLTP, PLXNB2, PNN, PNP, PODXL, POFUT1, POFUT2, POFUT4, POGLUT1, PON1, POSTN, PPA1, PPARD, PPBP, PPIA, PPIB, PPIC, PPID, PPM1F, PPP1CA, PPP1R12A, PPP1R7, PPP2R1A, PPT1, PRADC1, PRAM1, PRDX1, PRDX2, PRDX4, PRDX5, PRDX6, PRKAR1A, PRKAR2A, PRKCSH, PROC, PROS1, PRSS22, PRSS23, PRSS8, PRTN3, PSAP, PSAT1, PSMA1, PSMA3, PSMA4, PSMA5, PSMA6, PSMA7, PSMB1, PSMB3, PSMB4, PSMB8, PSMC2, PSMC5, PSMD13, PSMD5, PSME1, PSME2, PSTPIP1, PTBP1, PTGDS, PTGES3, PTGR1, PTHLH, PTMA, PTPA, PTPN6, PTPRC, PTPRK, PTX3, PXN, PYCARD, PYCR3, PYGL, QSOX1, RAB10, RAB11B, RAB11FIP1, RAB14, RAB18, RAB1A, RAB1B, RAB21, RAB27A, RAB2A, RAB35, RAB3D, RAB5A, RAB5C, RAB6A, RAB7A, RAB8A, RAB8B, RAC1, RAC2, RACGAP1, RALA, RALB, RALGAPB, RAN, RANBP1, RAP1A, RAP1B, RAP1GDS1, RAP2B, RAP2C, RARRES2, RARS1, RASAL1, RBM5, RBMX, RBP4, RCC2, RCSD1, RDX, REEP5, RENBP, RETN, RHOA, RHOG, RIDA, RNASE1, RNASE2, RNASE4, RNASE6, RNASET2, RNF169, RNH1, RPL10A, RPL13, RPL18, RPL19, RPL23A, RPL24, RPL28, RPL29, RPL3, RPL32, RPL34, RPL36AL, RPL6, RPL7A, RPL8, RPN1, RPN2, RPS10, RPS11, RPS12, RPS14, RPS15, RPS17, RPS23, RPS24, RPS28, RPS3, RPS3A, RPS5, RPS6, RPS7, RPS9, RRAS2, RRBP1, RTN3, RTN4, S100A1, S100A11, S100A12, S100A13, S100A2, S100A8, S100A9, S100B, SAA4, SAMHD1, SAR1A, SCD, SCGB2A2, SCIN, SCN2A, SCPEP1, SCRIB, SCRN2, SDC2, SDC4, SDCBP, SDF4, SDK1, SDS, SEC23A, SELENBP1, SELENOF, SELENOM, SELENOP, SEMA3A, SEMA3C, SEMA3F, SEMA3G, SEMA7A, SEPTIN11, SEPTIN2, SEPTIN7, SEPTIN9, SERBP1, SERPINA1, SERPINA10, SERPINA11, SERPINA5, SERPINA6, SERPINA7, SERPINB1, SERPINB4, SERPINC1, SERPIND1, SERPINF1, SERPINF2, SERPING1, SERPINH1, SFPQ, SFT2D2, SH3BGRL, SH3BGRL3, SH3GL1, SHBG, SHE, SHTN1, SIL1, SIN3B, SIRPA, SLC16A1, SLC1A2, SLC1A3, SLC28A3, SLC29A1, SLC2A3, SLC34A2, SLC38A10, SLC39A8, SLC3A2, SLC6A14, SLC6A8, SLC7A4, SLITRK3, SNAP23, SND1, SNRPD1, SNX12, SNX25, SNX3, SNX6, SORL1, SPCS3, SPECC1L, SPINT1, SPINT3, SPO11, SPOCK1, SPP1, SPTAN1, SRGN, SRP14, SRPRA, SRSF1, SRSF2, SRSF7, SSR1, ST13, ST14, ST6GAL1, STAG1, STAT1, STIP1, STK10, STK16, STK3, STMN1, STOM, STRAP, STX3, STXBP2, STXBP3, SULF2, SULT1A1, SYMPK, SYNCRIP, TAF15, TAGLN2, TALDO1, TANGO6, TARS1, TCN1, TCN2, TCP1, TECTB, TF, TGFB1, TGFB2, TGFBI, TGFBR3, TGM3, TGOLN2, THBS1, THY1, TIMP3, TINAGL1, TIPE2, TKFC, TKT, TLN1, TLR2, TM4SF18, TMBIM1, TMC2, TMC5, TMEM59, TMOD2, TMPO, TMSB10, TMSB4X, TNF, TNFAIP6, TNFAIP8, TNFRSF21, TNFRSF6B, TNNC2, TNNI2, TNNT1, TOM1, TOR1B, TOR2A, TOR4A, TPD52, TPI1, TPM1, TPM2, TPM3, TPM4, TPMT, TPP1, TPT1, TRAPPC2L, TRIM3, TRIM45, TSG101, TSN, TSNAX, TSPAN6, TTR, TTYH3, TUBA4A, TUBB, TUBB4B, TWF2, TWSG1, TXN, TXNDC12, TXNDC5, TXNL1, TXNRD1, UBA1, UBA6, UBC, UBE2D2, UBE2K, UBE2L3, UBE2N, UGGT1, UGP2, UMPS, UPP1, USP9Y, VAMP8, VASP, VAT1, VAT1L, VCL, VCP, VIM, VNN1, VNN2, VPREB1, VPS25, VPS28, VPS29, VPS35, VPS36, VPS37B, VPS4A, VPS4B, VTA1, VTN, VWA1, WARS1, WAS, WASHC4, WDR1, XDH, XXYLT1, YKT6, YWHAB, YWHAE, YWHAG, YWHAH, YWHAQ, YWHAZ, ZFP69, ZG16B, ZYX
